Paper: PMC5785835
Source: Rummagene, which extracts columns of genes from supplementary tables. Genes are given as human symbols even where the study used another organism, and not in the table's order.

Column: 12864_2018_4482_MOESM2_ESM.csv--Ensembl_GeneID
Caption: of linkage disequilibrium between the SNP positions. To evaluate statistical independence of the SNPs, r**2**  Characteristics of 50 selected SNPs. (CSV 15 kb)
Genes (47): ACTG1 FCN1 ADAM19 UBALD2 HDAC7 CORO1A MNDA CD37 PSAP LRRC25 AKT2 CFL1 RPL28 ARRB2 PLEK GAPDH PARP10 STK24 UBA52 FPR1 COTL1 CYBA CNN2 ACTB SERPINA1 NT5C3B CCDC88B RPS16 IFITM2 LYZ TNFSF10 CSF3R CXCR2 ITGB2 ARHGDIB DAZAP2 IFI30 NOP53 GNLY DDX17 PRR13 SELL RAB31 RPS12 HCLS1 FTL RPL13

Column: 12864_2018_4482_MOESM2_ESM.csv--Gene_name
Caption: of linkage disequilibrium between the SNP positions. To evaluate statistical independence of the SNPs, r**2**  Characteristics of 50 selected SNPs. (CSV 15 kb)
Genes (48): IFI30 COTL1 PARP10 FTL RPL13 STK24 ADAM19 FCN1 NOP53 CORO1A PSAP RPS12 CNN2 CSF3R CXCR2 LYZ RPL28 IFITM2 RAB31 PLEK MNDA DAZAP2 NCOR2 LRRC25 ARHGDIB GNLY ARRB2 HDAC7 CD37 AKT2 CFL1 NT5C3B SERPINA1 SELL GAPDH RPS16 ACTG1 HCLS1 UBA52 CCDC88B PRR13 CYBA TNFSF10 UBALD2 DDX17 ACTB ITGB2 FPR1
